Gene lists read by software from the paper's tables and supplementary files (Rummagene). Names were converted to human gene symbols, whatever the organism studied; row order is not kept.

Genes (21): ABCC3, ADSS1, RBP4, HPD, SUGCT, RCHY1, ORM1, HGFAC, CCN4, HPX, NOX3, PC, ANGPTL8, CEBPA, CLEC1B, SAA1, GCKR, NNMT, ANGPTL3, UNC93A, LBP
Column: pore-27-1609914.nxml--Symbol
Caption: network analysis via GeneMANIA database revealed correlations between the top 20 genes and ANGPTL8/betatrophin (**Table 2**)  Genes interacting with ANGPTL8/betatrophin determined by the GeneMANIA databaseANGPTL8ANGPTL3GCKRHGFACNOX3ORM1CCN4ABCC3UNC93ASUGCTHPXCEBPALBPRBP4HPDPCRCHY1ADSS1CLEC1BSAA1NNMT

Paper: PMC8502826
